Paper: PMC4115370
Gene lists read by software from the paper's tables and supplementary files (Rummagene). Names were converted to human gene symbols, whatever the organism studied; row order is not kept.

Column: v1.xml-Table_1-Gene_name
Genes (9): SCG5 ATF3 GCNA IREB2 NEB PGAP1 DNAI4 RAP1A CHORDC1

Column: v1.xml-Table_3-Gene
Genes (6): GCNA IREB2 SCG5 RAP1A ACTA1 ATF3
